Gene lists read by software from the paper's tables and supplementary files (Rummagene). Names were converted to human gene symbols, whatever the organism studied; row order is not kept.

Genes (36): ABCG2 ADCY5 ADCY9 APOE BAG6 BLTP3A CADPS CELF1 COBLL1 CRTAC1 DPYD ENTPD6 FTO GCKR GLIS3 GNAT2 GPSM1 HIP1 HIVEP1 IKZF4 KLF3 MACF1 OLFM1 PAM PDE1C PGPEP1 PLCL1 RANBP17 RTN4RL1 SLC39A8 TAOK2 TCF7L2 TM6SF2 TRAF3 TUFM ZC3HAV1
Column: medi-105-e50945-s007.xls-S7_Catalog-Unnamed_4

Genes (7): APOE FTO GCKR GPSM1 IKZF4 PLCL1 SLC39A8
Column: medi-105-e50945-s007.xls-S7_Catalog-Unnamed_5

Paper: PMC13632998
